Paper: PMC2793519
Gene lists read by software from the paper's tables and supplementary files (Rummagene). Names were converted to human gene symbols, whatever the organism studied; row order is not kept.

Column: pone.0008471.s001.xls-Sheet1-Unnamed_1
Caption: from the primary screen (Figure 2). The corresponding raw viability measurements are available in **Table S1**  Normalized viability scores and death indices for each individual siRNA and all siRNA pools.(0.27 MB XLS)  Click here for additional data file
Genes (215): ACP1 ACP2 ACP3 ACP4 ACP5 ACP6 ACYP1 ACYP2 ALPG ALPI ALPL ALPP ANP32A ANP32B ANP32D ANP32E CDC14A CDC14B CDC25A CDC25B CDC25C CDKN3 CIB2 CIB3 CTDP1 CTDSP1 CTDSP2 CTDSPL DOLPP1 DUSP11 DUSP12 DUSP19 DUSP22 DUSP23 DUSP29 DUSP3 DUT ENTPD1 ENTPD2 ENTPD3 ENTPD4 ENTPD5 ENTPD6 ENTPD7 ENTPD8 EPM2A FBP1 FBP2 FHIT FIG4 G6PC1 G6PC2 G6PC3 HDHD2 HINT1 HINT2 ILKAP IMPA1 IMPA2 INPP1 INPP5A INPP5B INPP5D INPP5E INPP5F INPP5J INPPL1 ITPA LHPP MFN1 MFN2 MINPP1 MTM1 MTMR1 MTMR12 MTMR2 MTMR3 MTMR4 MTMR6 MTMR7 MTMR8 MTMR9 NAP1L1 NAP1L2 NAP1L3 NAP1L4 NAP1L5 NT5C2 NT5E NUDT10 NUDT11 NUDT14 NUDT3 NUDT4 NUDT5 NUDT6 NUDT8 OCRL PALD1 PDP1 PDP2 PDXP PFKFB1 PFKFB2 PFKFB3 PFKFB4 PHACTR1 PHACTR2 PHACTR3 PHACTR4 PLPP1 PLPP2 PLPP3 PLPP4 PLPP5 PLPP7 PLPPR2 PLPPR4 PPA2 PPEF1 PPEF2 PPM1A PPM1B PPM1D PPM1E PPM1F PPM1G PPM1H PPM1L PPP1CA PPP1CB PPP1CC PPP1R12A PPP1R12B PPP1R12C PPP1R14A PPP1R14B PPP1R14C PPP1R14D PPP1R16A PPP1R16B PPP1R2 PPP1R3A PPP1R3B PPP1R3C PPP1R3D PPP1R3F PPP1R7 PPP2R1A PPP2R1B PPP2R2A PPP2R2B PPP2R2C PPP2R2D PPP2R3A PPP2R3B PPP2R5A PPP2R5B PPP2R5C PPP2R5D PPP2R5E PPP3CA PPP3CB PPP3CC PPP3R1 PPP3R2 PPP4R1 PPP5C PPP6R1 PPP6R2 PPP6R3 PPTC7 PSPH PTEN PTP4A1 PTP4A2 PTP4A3 PTPA PTPDC1 PTPMT1 PTPN1 PTPN11 PTPN12 PTPN13 PTPN14 PTPN18 PTPN2 PTPN21 PTPN22 PTPN23 PTPN3 PTPN5 PTPN6 PTPN7 PTPN9 PTPRA PTPRE PUDP RNGTT SACM1L SBF1 SBF2 SET SGPP1 SGPP2 SSH1 SSH2 SSH3 STYXL1 SYNJ1 SYNJ2 TNS1 TNS3 TPTE TPTE2
